Paper: PMC3798322
Source: Rummagene, which extracts columns of genes from supplementary tables. Genes are given as human symbols even where the study used another organism, and not in the table's order.

Column: pone.0077553.s009.xlsx-Table_S2-ID
Caption: 1C that are significantly associated with poor clinical outcome of the breast cancer patients (**Table S2**)  Results of Meta-analysis on breast cancer survival data for 1q genes. (XLSX)  Click here for additional data file
Genes (495): SH2D2A, FCER1A, CCT3, PRELP, KIRREL1, IL6R, CD244, S100A8, DEDD, ATP1A2, CR1, KCNJ10, CDC42SE1, FMOD, RAB13, UBE2G1, C1orf115, FMO3, KLHDC8A, S100A11, ZNF692, TNFSF18, KLHL12, COPA, CACNA1S, EDEM3, HAX1, TRIM17, PSMD4, GPR37L1, FCER1G, KCNK2, MTMR11, CFHR2, SRGAP2, TIPRL, PFKFB2, GPATCH2, FIRRM, LAMC2, IFI16, RHBG, CHI3L1, RALGPS2, UFC1, RPS6KC1, RGS7, DPT, KLHL20, NME7, LAMB3, TNFSF4, RUSC1, IVL, UBE2Q1, GREM2, FCGR2B, CKS1B, RPS27, NPR1, PPP2R5A, PPFIA4, NES, TOR1AIP1, RGS5, SEC22B, EFNA4, OR10J1, LYST, MUC1, BCL9, ATP2B4, AIM2, GJA8, RIT1, STX6, RAB4A, DUSP12, RGS1, MTR, TP53BP2, PBXIP1, GLRX2, TNR, RBM8A, NOS1AP, SLC27A3, H2BC21, RAB29, S100A6, CD46, PHLDA3, KCNJ9, TXNIP, TSNAX, HSD11B1, NEK2, GON4L, CR2, FDPS, ANXA9, S100A2, KCNH1, SDHC, NFASC, GGPS1, SOAT1, APOA2, C1orf116, MPZL1, NENF, PARP1, SKI, RNF2, MCL1, ENAH, DARS2, ACTN2, KIF14, AKT3, KIFAP3, POLR3C, RBBP5, PLXNA2, S100A4, SLC50A1, MDM4, CHRM3, CENPF, SEMA4A, TRIM58, C4BPA, DISC1, HSD17B7, ATP8B2, SHC1, SLAMF7, ADAMTSL4, PPP1R12B, SCAMP3, METTL25B, PMF1, KISS1, CHD1L, ASH1L, COG2, TAF5L, MTARC1, TAF1A, EPRS1, SSR2, RAB25, CHIT1, MGST3, DYRK3, GOLPH3L, HHAT, C1orf56, RO60, SELE, RYR2, SCYL3, NMNAT2, ARHGEF2, RAB3GAP2, ARNT, VPS72, SF3B4, PTPN14, CD247, ESRRG, B4GALT3, UCHL5, KCNK1, KMO, SCNM1, ZNF281, MNDA, S100A13, TMEM63A, ETNK2, LEFTY1, SPRR3, TMCC2, SUCO, DPM3, SLC30A1, RGS4, NDUFS2, SPTA1, IPO9, CASQ1, SMCP, CCDC181, SLC39A1, CTSE, RNASEL, GNG4, YOD1, NLRP3, F13B, CERS2, NVL, CFAP45, PSMB4, PROX1, SELL, CRP, IL19, AGT, LAD1, C1orf21, ACKR1, B3GALT2, SLAMF1, NCSTN, DTL, PEX11B, TAGLN2, FCMR, PFDN2, ARF1, SLC25A44, MTARC2, FMO5, CD84, NUP133, GPR161, INAVA, EXO1, LCE2B, NID1, OBSCN, NIT1, CHML, PIP5K1A, SPRR1A, CSRP1, TBX19, ARID4B, PIGC, CD1B, EPHX1, SCCPDH, PRPF3, TPR, CD34, DNM3, COLGALT2, TOR3A, ECM1, SPRR1B, GNPAT, INSRR, ATF3, FMO1, TUFT1, OLFML2B, POGZ, PIAS3, CDC42BPA, CD1D, UBQLN4, RGS16, NTRK1, SFT2D2, LEFTY2, ZC3H11A, LMOD1, SUSD4, USH2A, KIAA0040, CRB1, GPR52, AVPR1B, PRDX6, C4BPB, C1orf105, TRMT1L, ASTN1, LGALS8, IKBKE, CLK2, LENEP, SEMA6C, FLAD1, CNIH4, MYOG, CD55, SELP, ACTA1, FMO2, CAPN2, EFNA1, TFB2M, PDZK1, FH, NHLH1, ALDH9A1, TGFB2, NR1I3, GPR137B, ANGEL2, MR1, KCTD3, ADORA1, PRKAB2, TNN, MPZ, ZBTB7B, TPM3, CA14, TRAF5, HEATR1, S100A9, NPHS2, LY9, POU2F1, DHX9, ELK4, MAPKAPK2, SMG5, AHCTF1, MLLT11, SMYD2, CACYBP, H3-4, TMCO1, LMNA, PIK3C2B, MRPL24, CRCT1, SMG7, USP21, CD48, SLC30A10, FBXO28, RNPEP, TBCE, KHDC4, HDGF, F5, TNNT2, PEX19, IRF6, JTB, PLEKHO1, SMYD3, APCS, TRAF3IP3, IER5, PDE4DIP, S100A5, RGS2, CTSK, BTG2, S100A3, S100A1, MRPS14, CAMSAP2, ARHGEF11, ASPM, ATP1B1, DEGS1, METTL18, CD1A, MEF2D, RGS13, ERO1B, REN, PKLR, PTPRC, ZNF124, CD1C, FMO4, MARK1, RCOR3, CNIH3, LBR, SRP9, CRABP2, PRG4, ABL2, MINDY1, PGBD5, SLAMF8, PLA2G4A, DAP3, CFHR4, GJA5, ACBD3, INTS3, NR5A2, SYT11, PSEN2, RGL1, CEP170, STUM, VAMP4, PBX1, C1orf54, TMEM183A, GALNT2, ITGA10, TNNI1, RFX5, TTC13, POGK, OPN3, FASLG, SNRPE, PTPN7, CTSS, CD160, IVNS1ABP, DUSP10, ITPKB, CNTN2, ATF6, EFNA3, FCGR2A, CHRNB2, PRCC, ADAM15, ARPC5, UTP25, OAZ3, IL24, SOX13, PIGR, PEA15, ACP6, LGTN, PLEKHA6, CAMK1G, ENSA, CACNA1E, ADAR, CAPN9, S100A10, PAPPA2, SERPINC1, SETDB1, LAMC1, KCNN3, VPS45, NIBAN1, HSPA6, ZBTB18, OTUD7B, JMJD4, TARBP1, RORC, IL10, ODR4, CDC73, XCL1, ELF3, IARS2, CREG1, THBS3, F11R, VASH2, SELENBP1, PTGS2, RXRG, UAP1, PGLYRP4, GPA33, S100A14, RASAL2, S100A12, TIMM17A, GLUL, CD5L, MPC2, NCF2, MYOC, PRUNE1, PAQR6, BCAN, BRINP3, PPOX, DDR2, PKP1, BRINP2, TDRKH, PDC, GUK1, RABIF, CRNN, NSL1, TLR5, TOMM20, UCK2
